Paper: PMC5264244
Source: Rummagene, which extracts columns of genes from supplementary tables. Genes are given as human symbols even where the study used another organism, and not in the table's order.

Column: ncomms14270-s2.xlsx-FDR0_05_DN-Supplemental_Data_1_Genes_downregulated_Tab_1_and_upregulated_Tab_2_by_FDR_0_05_in_Du145_cells_over-expressing_miR-141_in_RNA-Seq_analysis
Caption: Supplementary Data 1Genes downregulated (Tab 1) and upregulated (Tab 2) by FDR<0.05 in Du145 cells over-expressing miR-141 in RNA-Seq analysis
Genes (903): ABCB10 ABHD18 ABL2 ACAD8 ACBD6 ACO1 ACO2 ACOT7 ACOX1 ACTR2 ADRB1 AGFG1 AGFG2 AHCY AHNAK AJUBA AKAP7 AKIRIN1 AKR1A1 AKR1B1 AKTIP ALDH3B1 ALDH7A1 AMIGO2 ANAPC13 ANGEL2 ANKAR ANKFY1 ANKRD1 ANKRD2 ANP32E ANTXR1 ANXA1 AOPEP AOX1 AP2M1 AP3S1 AP4S1 APAF1 APH1B APOBEC3B APPBP2 AREL1 ARFGEF2 ARHGAP23 ARHGAP35 ARHGEF18 ARL2 ARMCX6 ARPC5 ARV1 ASAP1 ASNS ATF1 ATF5 ATF6B ATG7 ATP5MC2 ATP6V1G1 ATP8B1 ATXN1 ATXN10 ATXN3 AVEN AXL B3GALT6 BAP1 BBS10 BEX3 BICD2 BIN1 BKGD BLCAP BRD4 BRMS1L BUB1B BUD23 C11orf68 C16orf95 C17orf75 C1S C1orf216 C21orf91 C22orf39 C3 C4orf46 C6orf120 C8orf33 CA13 CADM1 CAP2 CARM1 CASP7 CAV1 CAVIN1 CAVIN2 CBX1 CBX5 CBX6 CBX7 CCDC12 CCDC28A CCDC3 CCDC6 CCDC61 CCDC80 CCDC85C CCDC9B CCL20 CCN1 CCNB1 CCNE1 CCNG1 CCNYL1 CD44 CDC14A CDC20 CDC25B CDC37L1 CDC42 CDC42EP1 CDC42EP3 CDCA7 CDK2 CDK2AP1 CDK4 CDK6 CDK8 CDS2 CDV3 CELF1 CENPA CENPK CENPQ CEP43 CEP85 CFDP1 CGGBP1 CHCHD3 CHD2 CHD9 CHEK1 CHMP1B CHPT1 CHSY1 CIP2A CKLF CKS1B CKS2 CLASP2 CLCN6 CLDN11 CLDND1 CMPK1 CMTM4 CNRIP1 COG2 COL12A1 COMMD1 COMMD4 COMMD5 COPRS COPS7A COQ10A COQ10B COQ2 CORO1C COTL1 CPSF4 CRELD1 CRIM1 CRIP1 CRY1 CSF1 CSF3 CTDSP2 CTNNAL1 CTPS1 CTSD CWC25 CXCL1 CXCL2 CXCL5 CYLD CYP1A1 CYP1B1 CYP26B1 DAG1 DAPK1 DCAF15 DCAF17 DCAF4 DCP2 DCTN1 DCTN3 DCTN6 DCUN1D4 DDOST DDX31 DDX42 DEK DENND11 DENND4B DESI2 DGKD DHFR DHTKD1 DKK1 DLST DMWD DNAAF5 DNAH5 DNAJB4 DNAJC13 DNAJC8 DNAJC9 DPAGT1 DPY19L1 DPYSL2 DPYSL3 DR1 DTX3 DUSP3 DYNC1LI2 DYRK3 DZIP3 E2F4 EAF1 ECPAS EDEM1 EDEM2 EEF1A1 EEF1G EFEMP1 EIF1B EIF2S3 EIF3K EIF3L EIF4A2 EIF4B ELAC1 ELK3 ELL2 EMP1 ENTPD5 EPDR1 EPG5 EPHA2 EPN1 EREG ERP29 ESYT2 ETS1 EVI5L FABP5 FAF1 FAM114A2 FAM220A FAM241A FAM24B FAM91A1 FAN1 FAT4 FBXL20 FBXO7 FBXW2 FDXACB1 FGFBP3 FHIP2A FJX1 FKBP1B FKBP5 FLOT1 FMNL1 FOXN3 FRRS1 FSTL3 FTH1 FTL FUBP3 FUS FZD2 G3BP1 G3BP2 G6PD GADD45B GAR1 GDAP1 GDPD3 GEMIN5 GET1 GFM2 GGT5 GIGYF1 GIT2 GJA1 GKN2 GLDC GLI2 GLRX2 GNG11 GNG12 GNL3L GNPAT GNPDA1 GNPTG GOLM1 GOLPH3L GOSR1 GOT1 GPAT4 GPC1 GPCPD1 GRB10 GRB2 GREB1L GULP1 H1-0 H1-10 H1-2 H2AC20 H2AC21 H2AZ1 H2BC11 H2BC21 H2BC5 HADHB HAUS4 HDGF HEATR6 HEG1 HEXIM1 HIBADH HIKESHI HIP1R HIPK1 HLA-DRB1 HMG20A HMGN2 HMMR HMOX1 HNRNPAB HNRNPF HOXB8 HOXC13 HSD17B11 HSP90AB1 HSPA9 HSPD1 HSPG2 HTATSF1 HYOU1 IARS1 IDNK IER3IP1 IFFO2 IFI27L2 IFNAR1 IFT172 IFT46 IFTAP IGF2BP2 IGFBP6 IL11 IL20RB IL24 IMPA2 ING4 INTS15 IPO5 IREB2 ITFG1 ITGBL1 ITPRID2 ITPRIPL2 IVD JPT1 KAT6B KBTBD6 KCNH1 KCTD2 KCTD20 KCTD7 KDELR3 KDM4D KHDC1 KIAA0586 KIDINS220 KIF15 KIF18A KIF1C KIF23 KIF26B KIF2C KIF5C KLC1 KLHDC2 KLHL5 KNOP1 KPNA6 KRABD5 KRT4 KRT7 KRT81 KYNU LACTB LAMP1 LAMTOR3 LANCL1 LARP4 LARS2 LBR LCMT1 LCN2 LETM1 LGALS3 LHFPL6 LHX1 LIG3 LMNB1 LMO3 LMO4 LUC7L LY6K LYPLA1 LYRM4 LYSMD3 MAN2A1 MAP2K4 MAP3K3 MAP3K4 MAP7D1 MAP7D3 MARCHF7 MARF1 MATR3 MBNL1 MBTPS2 MCM3 MCM3AP MCM7 MDFIC MDN1 ME3 MED1 MESD METTL2A METTL2B MFF MFN1 MIB1 MIS18A MLH1 MORF4L1 MPDZ MRAS MRPL33 MRPS35 MSANTD4 MSH2 MSL2 MTCL1 MTF2 MTHFD1L MTHFD2 MTLN MTMR14 MTMR9 MVP MYBL1 MYEF2 MYH10 NAGPA NANOS1 NAP1L1 NAP1L4 NASP NCBP2 NCOA2 NDST1 NDUFAF5 NECAP2 NEK1 NEK11 NEK6 NELFCD NEXN NFYB NLN NME1 NNT NOC4L NOL11 NOP53 NRP1 NSD2 NSMAF NSMCE2 NSUN2 NTN4 NUP43 NUP58 OARD1 OCIAD1 OGFOD1 OGFRL1 OPA3 OR2B6 OSBPL11 OSBPL1A OSTF1 OTUD4 OTUD6B OXSR1 PABPC4 PACS1 PAFAH1B2 PAFAH2 PAK1IP1 PALM3 PARD3 PARP1 PARP2 PAWR PCBP2 PCCB PCDHGA7 PCID2 PCM1 PCNX4 PCOLCE2 PDE4C PDGFRL PDHA1 PDIA6 PDLIM1 PDXK PDXP PEA15 PEBP1 PEMT PERP PFKM PGAP1 PGD PHB2 PHF13 PHF19 PHLDB2 PHLPP2 PIAS3 PIF1 PIGC PIGW PIGY PIP5K1A PLAG1 PLCB4 PLCD3 PLD1 PLEKHA8 PNMA2 PNPLA2 POLA1 POLDIP2 POLR2G POLR3C POLR3GL PPFIBP1 PPIL2 PPM1E PPM1H PPP1CC PPP1R12A PPP1R15A PPP1R21 PPT1 PPT2 PRDX6 PRELID3B PREPL PRKACB PRKCE PRKD1 PRKRA PRMT2 PROSER2 PRP4K PRR11 PRR3 PRSS23 PRX PSEN2 PSMD5 PSME3IP1 PTBP2 PTCH1 PTGR1 PTPN2 PTPRG PTPRM PTTG1IP PURA PUS10 PYCR2 PYROXD1 RAB10 RAB5A RABEPK RABGAP1 RABGGTB RAC1 RAD1 RAN RANBP6 RAP1GAP2 RAP2C RASSF3 RBBP9 RBKS RBM24 RBM38 RBMS1 RCL1 RCOR3 RECK RETREG2 REXO2 RFK RFLNB RFX7 RHEB RLIM RMND5A RNF11 RNF13 RNF138 RNF149 RNF168 RNF170 RNF185 RNF216 RNF38 RNF44 RPA2 RPH3AL RPL13A RPL15 RPL22L1 RPL23 RPL27A RPL37 RPL37A RPL39L RPL9 RPLP0 RPS12 RPS18 RPS20 RPS8 RPSA RPSA2 RSPRY1 RTF2 RTN4 RUSC2 RUVBL1 RWDD2B RXYLT1 S100PBP SAA1 SAAL1 SAMD4A SAMD8 SAP30BP SAR1A SAR1B SART3 SAT1 SCAI SCCPDH SCD5 SDC4 SDHC SEC23A SEC61A1 SEH1L SELENON SEMA3C SENP5 SERPINE1 SERPINE2 SFI1 SGK1 SIDT2 SIK2 SKA2 SLC11A2 SLC15A4 SLC16A3 SLC16A9 SLC1A5 SLC20A1 SLC22A4 SLC23A2 SLC25A15 SLC25A3 SLC25A30 SLC25A33 SLC25A36 SLC30A1 SLC35D1 SLC35F6 SLC38A6 SLC38A9 SLC39A10 SLC39A9 SLC4A5 SLC6A9 SLC7A2 SLC9A7 SLCO2B1 SLFN12 SMARCD1 SMC5 SMDT1 SMIM11 SMIM14 SMIM7 SMS SMYD5 SNAP23 SNAPIN SNRNP70 SNRPB2 SNRPD1 SNU13 SNX18 SNX5 SP4 SPAG7 SPDL1 SPIRE1 SPRYD4 SQSTM1 SRC SRM SRXN1 ST3GAL2 STAG1 STARD13 STARD3NL STAT4 STAT5A STAT5B STIMATE STMN1 STRADB STX2 SUCLG2 SUMO3 SUN1 SUPT6H SVBP SYBU SYS1 SYT11 SYT15 SYT6 TADA1 TAF1 TARBP1 TBC1D2 TBC1D5 TBCE TBP TCEA2 TCERG1 TCF12 TCF24 TCF25 TENT5B TERF2IP TFRC TGFB2 TGIF1 THBS1 THOC6 TIAL1 TLE5 TM4SF20 TMED9 TMEM109 TMEM14B TMEM170B TMEM209 TMEM216 TMEM237 TMEM242 TMEM245 TMEM41B TMEM42 TMEM43 TMEM54 TMEM64 TMOD3 TNFAIP2 TNIP3 TNKS2 TNS3 TOP1 TP53I3 TRAM1 TRAM2 TRIM23 TRIM44 TRIP13 TRIP6 TRMT112 TRUB1 TSC1 TSEN2 TSPAN12 TSPAN4 TSTD1 TTC28 TTF2 TUBA1A TUBA1B TUBB TUBB6 TUBD1 TXLNA TXNRD1 TXNRD2 UAP1 UBE2S UBE4B UBL4A UBTD2 UBXN1 UCHL1 UCP2 UGDH UPK3B URB1 USP11 USP22 VAMP3 VEZT VOPP1 VPS11 VPS26C VPS35L VPS41 WARS1 WDR41 WDR59 WDR70 WDR77 WNT5A WWC2 WWC3 WWTR1 XPC XPOT XRN1 YAP1 YBEY YBX1 YBX3 YTHDF2 YY1 ZBTB34 ZCCHC24 ZDHHC18 ZDHHC7 ZEB1 ZFR ZFTA ZFYVE27 ZMYND11 ZNF302 ZNF33B ZNF350 ZNF426 ZNF462 ZNF512 ZNF518B ZNF529 ZNF558 ZNF572 ZNF618 ZNF629 ZNF655 ZNF699 ZNF749 ZNF772 ZNF805 ZNF860 ZNHIT6 ZNRF1 ZSCAN12

Column: ncomms14270-s2.xlsx-FDR0_05_UP-Table_S4_Genes_upregulated_by_FDR_0_05_in_Du145_cells_over-expressing_miR-141_in_RNA-Seq_analysis
Caption: Supplementary Data 1Genes downregulated (Tab 1) and upregulated (Tab 2) by FDR<0.05 in Du145 cells over-expressing miR-141 in RNA-Seq analysis
Genes (1270): ABCA1 ABHD12 ABHD13 ABHD17C ABHD2 ABHD5 ABHD6 ABR ABRAXAS2 ABTB3 ACD ACLY ACOX2 ACYP2 ADAM12 ADAM17 ADAM19 ADAMTSL5 ADAP1 ADAR ADGRL1 AEN AFAP1L1 AFG2B AGPAT3 AHNAK2 AIDA AIF1L AIRIM AK3 AKAP6 AKT3 ALDH1A3 ALDH9A1 ALG2 ALKBH8 ALOXE3 ALPK1 AMPD3 ANGEL1 ANGPTL4 ANK1 ANK3 ANKRD12 ANKRD13A ANKRD13C ANKRD33B ANKRD54 ANKRD6 ANKS1A ANKZF1 ANO7 ANTXR2 ANXA5 ANXA7 AP1AR AP1M2 AP1S3 APPL1 APPL2 AQP3 ARCN1 ARFGAP1 ARFGEF3 ARHGAP18 ARHGAP5 ARHGDIB ARHGEF16 ARHGEF35 ARHGEF7 ARHGEF9 ARID3A ARID5A ARL4C ARL6IP6 ARL8B ARLN ARMCX1 ARNT ARPC4 ARPP19 ARRDC3 ASH1L ASPH ATL3 ATP2A3 ATP6V1A AZIN1 B3GNT3 B3GNT4 B3GNT5 B4GALNT4 B4GALT4 B4GALT6 BACH1 BAG3 BANK1 BARX2 BCAM BCAN BCAP29 BCL2A1 BCL3 BCL9L BCOR BCR BHLHE40 BICDL1 BIRC2 BMAL2 BMPR1A BMPR2 BNIP2 BNIP3 BRCC3 BRIP1 BRPF3 BRWD3 BSPRY BTBD7 BTG3 C10orf88 C11orf24 C12orf76 C1D C1GALT1 C1QTNF6 C1orf226 C2orf15 C3orf52 C5orf15 C5orf22 C6orf132 C9orf72 CA12 CAB39 CACUL1 CALCB CAMK2B CAPN2 CAPN7 CAPRIN1 CAPZA1 CASP8AP2 CAV2 CBLC CCDC149 CCDC186 CCDC50 CCDC88C CCL22 CCNC CCNE2 CCSER2 CCT2 CD164L2 CD24 CD274 CD276 CD9 CDC14B CDC23 CDC42SE2 CDC50B CDH1 CDH24 CDH3 CDK14 CDK19 CDS1 CEBPD CELSR2 CEMIP CEMIP2 CENATAC CEP19 CEP350 CEP78 CERK CFAP410 CFAP68 CFL2 CGAS CHKA CHMP2B CHPF CHST6 CHURC1 CITED2 CKAP2 CLDN1 CLDN7 CLIP4 CLMB CLMN CLSTN3 CMAS CNDP2 CNIH4 CNNM1 CNOT11 CNTN1 COBL COCH COL17A1 COL18A1 COL1A1 COMMD10 CPLANE1 CPM CPNE4 CPOX CPPED1 CR2 CRABP2 CRACR2B CRB3 CRLS1 CRTC2 CSE1L CSNK1D CSNK2A1 CSNK2A2 CSPG5 CTNNB1 CUL5 CXCL16 CXorf38 CYB5D1 CYBRD1 CYP2U1 CYP51A1 CYTH3 DAW1 DBNDD1 DCAF5 DCBLD2 DCLRE1A DDAH1 DDHD1 DDIT4 DDN DDR1 DDX3Y DEGS1 DENND1A DENND1B DENND1C DENND4A DENND6A DFFB DHCR24 DHRS3 DHX32 DICER1 DIPK1A DIPK2A DIRAS1 DLG3 DMXL1 DMXL2 DNAAF3 DNAJA3 DNAJB1 DNAJB5 DNAJC16 DNAJC18 DNAJC27 DNTTIP1 DOCK7 DPCD DPH3 DPY19L4 DPYSL5 DTNA DTX1 DTX3L DUSP4 DUSP5 DUSP9 DYRK2 ECE1 EEIG1 EEPD1 EFCAB14 EFHD2 EFNA3 EFNA5 EFNB2 EGFR EGLN1 EGLN3 EHD2 EID1 EIF2A EIF2S1 EIF3J EIF4EBP2 EIF5A2 ELL3 ELMO3 ELOVL4 ELOVL7 EMB EMC10 EML4 EMP2 ENG ENO2 ENTPD2 ENTPD4 EPAS1 EPB41 EPCAM EPHA1 EPS8 EPS8L1 ERAP2 ERBB3 ERI1 ERI2 ERLIN1 ERLIN2 ERO1A ERRFI1 ERVMER34-1 ESRP1 ESRP2 ESYT1 ETF1 ETV4 ETV5 ETV6 EXD2 EXOC2 EXOSC8 EXPH5 EXTL2 EXTL3 F2RL1 F2RL2 FA2H FAM107B FAM110C FAM111A FAM111B FAM124A FAM135A FAM162A FAM219B FAM222A FAM3C FAM89A FAR1 FASTKD2 FBXO28 FBXO33 FECH FEM1C FGD1 FGD4 FGF11 FGF2 FGFR3 FGFRL1 FH FHDC1 FHL2 FHOD1 FIGN FKBP14 FKBP15 FNBP4 FNIP2 FOXA1 FOXD1 FOXL1 FRMPD1 FSTL1 FUCA1 FURIN FUT4 FUT8 FYRD1 FZD1 FZD3 FZD5 G0S2 GAB3 GALC GALNT2 GALNT3 GALNT6 GAPVD1 GAREM1 GATC GCNT2 GCNT3 GEMIN7 GFPT2 GGACT GJB2 GJB3 GK5 GLG1 GLO1 GLOD4 GLYR1 GNA13 GNB1 GNB4 GNB5 GOLT1A GPHN GPI GPN1 GPR137B GPR155 GPR160 GPR180 GPR37 GPR63 GPX2 GPX3 GRAMD2B GRB7 GRHL1 GRINA GRK3 GSKIP GXYLT1 GYS1 H1-3 HACE1 HADH HAS3 HAT1 HAUS6 HCCS HDAC1 HERC3 HES4 HID1 HILPDA HINT3 HIVEP3 HK2 HKDC1 HLA-DPA1 HLCS HLF HMBOX1 HMGA2 HMGN1 HNF1B HNRNPR HNRNPUL2 HOOK1 HOXA5 HOXA6 HPCAL4 HSD11B2 HSD3B7 HSH2D HSP90AA1 HTRA1 HUNK HYAL3 HYCC2 ICA1 ICE2 ICMT IDH1 IDI1 IER3 IFT80 IGDCC4 IGFBP3 IGSF3 IKBIP IL10RA IL10RB IL1RAP IL22RA1 ILDR1 INSC INTS2 IPMK IPO11 IPPK IQGAP2 IQSEC1 IRAK4 IRF6 ISCU ISG20 ITGA2 ITGA5 ITGA6 ITGB4 ITPKC IVNS1ABP JAG2 JCAD JMJD6 JUN KANSL2 KAT2B KCNH2 KCNK1 KCNK6 KCNQ3 KCNQ4 KDELR2 KDF1 KDM1B KDM2A KDM4B KDSR KIAA0513 KIAA0753 KIAA1191 KIAA1549 KIF13B KIF14 KIF18B KISS1R KIT KLF3 KLF9 KLHL11 KLHL13 KLHL18 KLHL2 KLHL7 KMT2C KPNA1 KREMEN1 KRT15 KRT19 KRTCAP3 KSR2 LAD1 LAMB3 LAMP3 LAP3 LARGE2 LARP4B LAT2 LATS1 LBH LCLAT1 LCOR LDAF1 LDAH LDHA LEMD3 LEPROTL1 LGALS8 LGI3 LGSN LIN7B LINGO1 LIPG LLPH LMBR1 LMF1 LMLN LNPK LONP2 LONRF1 LOX LOXL2 LOXL3 LPAR1 LPAR2 LPCAT1 LPIN1 LPIN3 LRATD2 LRIF1 LRP11 LRRC1 LRRC58 LRRFIP1 LRRN4 LSM11 LSM12 LSM14A LSR LTBP1 LUZP1 LY6G5B LYN LYPD3 MACC1 MACF1 MAD2L1 MAGI1 MAL2 MALL MAMLD1 MAP2K1 MAP3K1 MAP3K9 MAP4K2 MAP7 MAPK1 MAPK13 MAPK7 MAPK8 MAPK8IP1 MAPK9 MAPKAPK2 MARVELD2 MARVELD3 MASP2 MATCAP1 MBD1 MBOAT7 MBP MBTPS1 MCAT MCFD2 MDFI MDM2 MED21 MEIS2 MEST METAP2 MFAP3 MFAP3L MFSD8 MGAT4A MIA2 MIDEAS MIEF1 MIX23 MLLT3 MLLT6 MLPH MLX MMP1 MMP14 MMP15 MMS22L MNMIP1 MOB1A MOB1B MOB3A MOB3B MOCS2 MORN4 MPP7 MPRIP MPZL2 MREG MRGBP MRO MRPL19 MRPL50 MRS2 MSANTD3 MSMO1 MST1R MT1M MTAP MTMR11 MTMR12 MTMR4 MUCL3 MYH15 MYL9 MYO18A MYO1D MYO1E MYO5B MYORG NAA25 NAA30 NACC1 NACC2 NALF2 NAMPT NAPEPLD NAPG NARF NAV1 NCBP3 NCKIPSD NCOA5 NCOA6 NCOA7 NDRG1 NDUFA6 NDUFV2 NECTIN2 NEDD4 NEMF NFATC2 NFATC3 NFYA NHEJ1 NHERF1 NHSL1 NHSL3 NIBAN1 NID2 NKD1 NKTR NMRK1 NOL3 NOTCH3 NPAS2 NPR3 NPTN NR1D1 NR4A2 NRBF2 NSF NSUN4 NT5C2 NT5E NTSR1 NUCKS1 NUDT19 NUFIP2 NUP107 NUP35 NUTF2 OAS2 OAS3 OAZ3 ORAI3 ORC4 OSBPL9 OTUB2 OVOL2 P2RY2 P2RY6 P4HA1 P4HA2 PACS2 PAG1 PAIP2B PAK6 PARD6B PARP8 PATJ PBX1 PCDHAC1 PCDHAC2 PCNP PCSK7 PCTP PDCD10 PDCD4 PDCD6IP PDE4B PDIA5 PDK1 PDP1 PDPK1 PEX7 PFKFB3 PFKFB4 PGM2L1 PGS1 PHACTR2 PHC2 PHTF2 PI4K2B PIAS2 PICK1 PIK3R2 PIK3R5 PIP4K2B PIP4K2C PITHD1 PITPNA PITPNC1 PJA1 PKIA PKP3 PLAGL1 PLAU PLCH1 PLEKHA1 PLEKHB1 PLEKHG2 PLEKHG6 PLEKHH1 PLEKHS1 PLOD2 PLPBP PLPP4 PLS1 PLXNA2 PM20D2 PMM1 PMM2 PMPCB POFUT4 POLD3 POU2F3 PPAT PPFIA4 PPIF PPIL4 PPP1CB PPP1R14B PPP1R3B PPP3R1 PPP4R3A PPP6R1 PPWD1 PRDM2 PRELID2 PRICKLE2 PRICKLE3 PRIMA1 PRKAB2 PRKD3 PRMT2IP PRNP PROSER1 PRPF39 PRPS2 PRR14L PRR15 PRRC2B PRRC2C PRRG4 PRSS16 PRSS22 PRUNE2 PRXL2A PRXL2B PSMD13 PTAFR PTAR1 PTBP1 PTBP3 PTCD3 PTDSS1 PTEN PTGFRN PTK2B PTPN14 PTPN18 PTPN3 PTPRU PUS3 QKI QPCT R3HCC1L R3HDM1 RAB11FIP1 RAB11FIP4 RAB18 RAB1A RAB22A RAB28 RAB3A RAB3B RAB3IP RAB40C RAB6B RAB8B RABGAP1L RAD9A RAG1 RALGDS RALGPS1 RAMP1 RAP1A RAP1B RAP1GDS1 RAP2A RASA3 RASEF RASSF2 RAVER1 RBM25 RBM47 RBPJ RBSN RC3H2 RCE1 RCN2 RCN3 RDH11 RDX RECQL RELL1 REPS2 RGS2 RHBG RHOU RHPN2 RIC1 RIMKLA RIMOC1 RIMS2 RIN1 RIPK4 RLF RMI2 RNASE4 RNF111 RNF125 RNF14 RNF157 RNF166 RNF182 RNF19A RNF213 RNF24 ROCK2 ROR1 RORA RP2 RPAP3 RPS6KB1 RRAGA RRAGC RRAGD RRAS2 RSL24D1 RTCA RTKN RTN4R SACK1A SACK1B SACK1H SAE1 SAMD4B SAMD9 SASH1 SATB2 SAV1 SBNO1 SCEL SCML1 SCYL3 SDC1 SEC23B SEC24A SEC63 SECTM1 SELENOI SEMA4B SEMA4D SEMA4F SENP1 SENP2 SEPTIN10 SEPTIN3 SERINC2 SERPINB5 SERPINB8 SERPIND1 SERTAD2 SESN3 SF3B3 SF3B4 SFR1 SFRP1 SFXN1 SFXN3 SFXN4 SGMS2 SGPP1 SGTB SH2D3A SH3BGRL2 SH3BP1 SH3PXD2B SH3RF1 SH3YL1 SHANK2 SHANK3 SHMT1 SHTN1 SIAH2 SIRPB1 SKIDA1 SKP2 SLC16A13 SLC18A2 SLC18B1 SLC1A1 SLC22A23 SLC25A13 SLC25A27 SLC25A44 SLC25A53 SLC26A2 SLC27A3 SLC30A6 SLC31A1 SLC35A1 SLC35D2 SLC36A1 SLC37A4 SLC39A14 SLC41A1 SLC44A3 SLC45A4 SLC46A1 SLC46A3 SLC6A16 SLC7A7 SLC9A8 SLC9B2 SLCO1B3 SLCO2A1 SLCO4A1 SLTM SMIM24 SMPDL3B SMUG1 SMURF2 SNAPC1 SNN SNRNP25 SNRPA1 SNRPC SNTB2 SNX29 SOD2 SORD SORT1 SOWAHC SPAG1 SPAG4 SPART SPDEF SPECC1L SPINT1 SPINT2 SPNS2 SPOPL SPPL2A SPRING1 SPRY1 SPTSSA SREK1IP1 SRGAP2B SRI SRP72 SRPRA SRR SRSF6 SSH1 ST14 ST3GAL1 ST3GAL5 STAG2 STAM2 STAT3 STAT6 STC1 STC2 STIL STIM2 STK17A STK40 STMN3 STMP1 STON1 STOX2 STRN STX3 SUV39H2 SWAP70 SWI5 SYNJ2 SYNJ2BP SYNM SYPL1 SYT7 SYTL2 TAF11 TBC1D12 TBC1D13 TBC1D24 TBC1D9 TBC1D9B TBK1 TC2N TCAF2 TCF7 TCOF1 TDP2 TESMIN TFCP2L1 TGFA THAP6 THNSL1 THSD4 THUMPD1 TIA1 TICAM1 TIPARP TJP1 TLK1 TMA16 TMBIM1 TMCC3 TMED7 TMEM131 TMEM144 TMEM18 TMEM181 TMEM229B TMEM231 TMEM248 TMEM41A TMEM61 TMEM62 TMEM68 TMEM87B TMEM97 TMTC2 TMTC3 TNC TNFAIP8 TNFRSF11A TNFRSF12A TNFRSF19 TNFSF13B TNRC6C TNS4 TOPORS TOR1AIP1 TOR1B TP53I11 TPBG TPI1 TPM3 TRA2A TRAF3 TRAF5 TRDMT1 TRIB2 TRIM2 TRIM39 TRIM45 TRIQK TRMU TRPM2 TRPM7 TSC22D2 TSLIG1 TSLIG3B TTC27 TTC39A TTLL6 TUBB3 TUBB4A TUBB4B TUBGCP3 TUBGCP5 TWF1 TXLNG TXNDC17 TXNIP UBA6 UBAC2 UBASH3B UBE2D1 UBE2E1 UBE2E3 UBE2N UBE2O UBE2V1 UBE2W UBLCP1 UCHL5 UFC1 UGCG UHMK1 ULK1 UMPS UPK1A UQCC6 URI1 USP10 USP15 USP25 USP44 USP53 VARS2 VASH1 VBP1 VDR VEGFA VEPH1 VHL VKORC1L1 VLDLR VPS37B VWA1 WAC WASF2 WASF3 WASHC4 WASL WBP11 WBP1L WDR82 WFDC2 WIPF2 WIPF3 WIPI2 WNT2B WSB1 WWP1 XPNPEP3 XPO6 XRCC4 XYLT2 YIPF1 YKT6 YOD1 YWHAE YWHAG YWHAH ZBTB10 ZBTB18 ZBTB25 ZBTB4 ZBTB7A ZBTB7B ZBTB9 ZC3H13 ZC3H15 ZC3H6 ZC3HAV1L ZCCHC2 ZDHHC12 ZDHHC13 ZDHHC6 ZDHHC9 ZFHX3 ZFP36 ZFY ZFYVE21 ZIC1 ZKSCAN1 ZNF107 ZNF146 ZNF319 ZNF331 ZNF367 ZNF395 ZNF460 ZNF467 ZNF483 ZNF507 ZNF516 ZNF710 ZNF770 ZNF800 ZNF81 ZNRF2 ZSWIM5 ZSWIM6 ZSWIM8

Column: ncomms14270-s3.xlsx-Table_S4_miR-200aCLIPseq_merge-Supplementary_Data_2_Putative_direct_targets_of_miR-141_revealed_by_merging_Du145_RNA-seq_data_with_miR-200a_Ago-HITS-CLIP_data
Caption: Supplementary Data 2Putative direct targets of miR-141 revealed by merging Du145 RNA-seq data with miR-200a Ago-HITS-CLIP data
Genes (527): ABHD17C ABHD2 ABL2 ACLY ACOT7 ACOX1 ADAM19 ADAR AHNAK AHNAK2 AKT3 ALDH9A1 ANKS1A ANP32E ANTXR2 ANXA1 ANXA5 ANXA7 AOPEP AP1S3 APPL1 ARCN1 AREL1 ARHGAP23 ARHGAP35 ARHGAP5 ARLN ARPC5 ARRDC3 ASAP1 ASPH ATF5 ATL3 ATP6V1A ATXN1 AXL AZIN1 B3GNT5 BACH1 BCL3 BCL9L BHLHE40 BICD2 BLCAP BMPR2 BNIP2 BNIP3 BRD4 BRIP1 BRPF3 C1GALT1 C4orf46 C5orf15 CA12 CACUL1 CAPN2 CAPRIN1 CARM1 CAV1 CAVIN1 CBX5 CBX6 CCDC6 CCDC88C CCN1 CCNB1 CCNE1 CCNG1 CCT2 CD276 CD44 CD9 CDC20 CDC23 CDC25B CDC42 CDC42EP3 CDK2AP1 CDK4 CDK6 CDS2 CDV3 CELF1 CEMIP CENPK CEP350 CEP85 CGGBP1 CHD9 CHEK1 CIP2A CITED2 CLASP2 CLDND1 CLIP4 CMPK1 CMTM4 CNDP2 CNIH4 COL12A1 COPS7A CORO1C CPOX CRIM1 CSE1L CSF1 CSNK1D CTDSP2 CTNNAL1 CTNNB1 CYBRD1 CYP51A1 CYTH3 DAG1 DCAF15 DCBLD2 DCP2 DCTN3 DCUN1D4 DDAH1 DDIT4 DDOST DHTKD1 DICER1 DKK1 DLST DMWD DNAJC13 DPAGT1 DPYSL2 DR1 DUSP4 DUSP5 E2F4 EDEM1 EEIG1 EFCAB14 EFEMP1 EFHD2 EFNB2 EGFR EGLN3 EHD2 EIF2S1 EIF4B EIF4EBP2 EIF5A2 ELK3 EMP1 EPAS1 EPDR1 EPG5 EPHA2 EPN1 ERBB3 ERO1A ERRFI1 ESYT2 ETS1 ETV5 EXTL2 F2RL1 FAF1 FAM91A1 FAR1 FAT4 FBXO28 FBXO7 FGD1 FGFRL1 FHIP2A FIGN FKBP5 FLOT1 FSTL1 FUCA1 FUS FUT8 G0S2 G3BP1 G6PD GALNT2 GCNT2 GFPT2 GIGYF1 GIT2 GLG1 GLI2 GLOD4 GLYR1 GNA13 GNB4 GNG12 GNL3L GNPDA1 GPI GPX3 GRAMD2B GRB2 GRINA H1-0 H1-10 H2AZ1 H2BC5 HDGF HIBADH HIP1R HIPK1 HIVEP3 HK2 HMGA2 HNRNPF HSP90AB1 HYCC2 HYOU1 IARS1 ICMT IER3 IGDCC4 IL1RAP IMPA2 IPO5 IQSEC1 IREB2 ISCU ITGA2 ITGA5 ITGA6 ITGB4 ITPRID2 JUN KCTD2 KCTD20 KDELR2 KDM2A KDSR KIAA1549 KIF23 KIF2C KLC1 KLHL11 KLHL5 KMT2C KPNA6 KRT19 KRT7 LAMP1 LANCL1 LAP3 LARP4B LARS2 LBR LCOR LDHA LGALS3 LMNB1 LNPK LOXL2 LPAR1 LPCAT1 LRRC58 LSM14A MACF1 MALL MAMLD1 MAP2K4 MAP3K1 MAP3K9 MAPK1 MAPK9 MAPKAPK2 MATR3 MBNL1 MBOAT7 MBTPS2 MCM3 MDFIC MDM2 MED21 MIB1 MIDEAS MIEF1 MMP14 MOB1A MOB3A MORF4L1 MRS2 MTF2 MTLN MYBL1 MYH10 NAA30 NACC2 NAP1L1 NAV1 NCOA6 NDRG1 NECAP2 NEDD4 NEK6 NELFCD NHSL3 NIBAN1 NLN NPAS2 NPTN NRBF2 NRP1 NSD2 NT5E NUCKS1 NUFIP2 NUP58 OGFRL1 OXSR1 P4HA1 P4HA2 PACS1 PAFAH1B2 PARD6B PCM1 PCNX4 PDCD10 PDHA1 PDIA6 PDLIM1 PDP1 PDXK PEA15 PEBP1 PFKFB3 PGD PGM2L1 PHACTR2 PHF13 PHF19 PHLDB2 PIP4K2B PITPNA PLAU PLEKHA1 PLEKHA8 PLPP4 POFUT4 POLDIP2 PPFIBP1 PPIF PPP1CB PPP1CC PPP1R12A PPT1 PRKACB PRMT2IP PRNP PRR11 PRRC2B PRRC2C PRSS23 PTBP1 PTEN PTPN14 PTPRG PTPRM PTTG1IP PURA QKI RAB10 RAB11FIP1 RAB18 RAB28 RAB5A RABGAP1 RAC1 RAD1 RANBP6 RAP2C RBM47 RBPJ RC3H2 RELL1 REXO2 RHEB RMI2 RMND5A RNF11 RNF149 RNF213 RNF38 ROCK2 RPH3AL RPL15 RTN4 SAMD4A SAMD4B SAR1A SAV1 SBNO1 SCML1 SDC4 SEC23A SEC61A1 SEC63 SEH1L SELENOI SEMA4B SEMA4D SENP5 SERINC2 SERPINE1 SERTAD2 SF3B3 SF3B4 SFXN1 SGK1 SIAH2 SIK2 SKA2 SKP2 SLC16A3 SLC20A1 SLC25A3 SLC25A36 SMARCD1 SMURF2 SNAPC1 SNAPIN SNRNP70 SNRPB2 SNRPC SNTB2 SORT1 SPDEF SPDL1 SPINT2 SPIRE1 SPRING1 SPRY1 SPRYD4 SQSTM1 SRM SRP72 SRPRA SRSF6 SSH1 ST3GAL1 STMN1 STRN STX2 STX3 SUMO3 SUN1 SYNJ2 SYPL1 TADA1 TBP TCERG1 TCF12 TGFA TGFB2 TGIF1 THBS1 TLE5 TMBIM1 TMED9 TMEM131 TMEM209 TMEM245 TMEM248 TMEM41B TMEM43 TMEM64 TMOD3 TMTC3 TNS3 TPBG TPM3 TRAM1 TRAM2 TRIB2 TRIP6 TRUB1 TSC22D2 TUBA1B TUBB TUBB4B TUBB6 TXNDC17 TXNIP TXNRD1 UBA6 UBASH3B UBE2E1 UBLCP1 UCP2 UHMK1 USP22 USP25 VAMP3 VEGFA VHL VWA1 WAC WARS1 WASF2 WASHC4 WASL WDR77 WDR82 WIPI2 WSB1 WWTR1 YAP1 YTHDF2 YWHAE YWHAG ZBTB34 ZBTB4 ZBTB7A ZCCHC2 ZFHX3 ZFR ZNF146 ZNF367 ZNF460 ZNF518B ZNF805 ZSWIM6

Column: ncomms14270-s5.xlsx-LAPC9_miR141_targets-Supplementary_Data_4_Putative_direct_targets_of_miR-141_revealed_by_merging_LAPC9_RNA-seq_data_with_miR-200a_Ago-HITS-CLIP_data
Caption: Supplementary Data 4Putative direct targets of miR-141 revealed by merging LAPC9 RNA-seq data with miR-200a Ago-HITS-CLIP data
Genes (156): AAK1 ACLY ACOT7 ACOX1 AKAP11 ALDH9A1 ANP32E APPL1 ARPC5 ARRDC3 ASPH ATF7IP ATL3 ATOSA ATXN1 BTBD3 BTG1 C5orf15 CCDC6 CCNG1 CCNI CDC42EP3 CDK6 CEMIP CHD9 CNN2 CNOT4 CPOX CTNNB1 CYBRD1 CYP51A1 CYTH3 DCTN3 DDAH1 DGCR2 DNTTIP2 EFCAB14 EGLN3 ENO1 ETV1 F2RL1 FAM91A1 FHIP2A FN1 FOXP1 FSTL1 GAPDH GLYR1 GNA13 GOLGA4 H2BC5 HEBP2 HECTD1 HIP1R HNRNPH1 IBTK ICMT IFIT3 IPO5 IREB2 ISCU ITGA6 ITPRID2 JKAMP KCTD20 KMT2A KMT2C LGR4 LHFPL2 LOXL2 MAP2K4 MAP4K3 MAST4 MBTPS2 MRS2 MSL1 MT1E MYH10 NAP1L1 NFAT5 NIPBL NPTN NUP58 OGA ORMDL1 PACS1 PCM1 PDCD10 PDHA1 PDIA4 PDS5B PHIP PHLDA1 PIP4K2B PLAAT4 PLEKHA8 PPFIBP1 PPIB PPIF PPM1B PPP1R12A PPP3CA PPT1 PRKACB PRMT2IP PRRC2B PTBP1 PTGES PTP4A1 PTPN14 PTPRG PURA RAB11FIP1 RANBP2 RANBP6 RANBP9 RAP2C RNF149 RNF38 RRM2 RSRC2 SCML1 SCNN1A SERPINH1 SKP2 SLC71A1 SMARCA5 SMARCAD1 SNRPB2 SNRPC SPRING1 SRM SSH1 TAB2 TAOK1 TCF12 TGFB2 TMED9 TMEM209 TMEM248 TMEM60 TNFRSF21 TRIB2 TTC3 TTYH3 TUBA1B TUBA4A TUBB4B UACA USP34 UTRN VAMP3 VWA1 YAP1 ZBTB4 ZNF367

Column: ncomms14270-s4.xlsx-FDR0_05_DN-Supplementary_Data_3_Genes_Downregulated_Tab_1_and_upregulated_Tab_2_by_FDR_0_05_in_LAPC9_cells_over-expressing_miR-141_in_RNA-Seq_analysis
Caption: Supplementary Data 3Genes Downregulated (Tab 1) and upregulated (Tab 2) by FDR<0.05 in LAPC9 cells over-expressing miR-141 in RNA-Seq analysis
Genes (421): AAK1 ABCA12 ABCB10 ABCC9 ABHD18 ACOT7 ACOX1 ADAMTS1 ADHFE1 ADRB2 AGL AKAP11 AKAP9 AKR1D1 AKTIP ALPP ALS2 ANGPTL1 ANGPTL7 ANKRD12 ANKRD26 ANKRD30A ANP32E AP3S1 APC AR ARAP2 ARFGEF2 ARFGEF3 ARID4A ARL4A ARPC5 ARRDC3 ASTN2 ATF7IP ATOSA ATRX ATXN1 AVEN B3GALNT1 BAMBI BBS10 BCAS1 BDP1 BEND4 BICD1 BKGD BMPR1A BOD1L1 BPTF BRD10 BRINP3 BROX BTBD3 BTG1 C1orf21 CAPRIN2 CAPZA2 CBX1 CCDC6 CCNG1 CCNH CCNI CCNL1 CCZ1 CDC42EP3 CDK6 CDK8 CDKL5 CDSN CEBPZ CENPC CFDP1 CHD1 CHD3 CHD6 CHD9 CLGN CLIP1 CLK1 CMC2 CMYA5 CNOT4 CPLANE1 CTNND2 CTTNBP2NL CYP1B1 CYP3A5 DCTN3 DEK DENND11 DGKA DNAJC2 DNAJC8 DNTTIP2 DSEL DYNC1LI1 DZIP3 EBAG9 EBLN2 EDN1 EGLN3 EHBP1 EID3 EIF3E EIF3J ELL2 ENPP5 ENTPD3 EPC1 EPHA7 ERGIC2 ESCO1 EVI5L EXOC5 FAM114A2 FAM91A1 FAT3 FBN1 FBXL20 FBXO11 FBXW10B FGF13 FHIP2A FKBP3 FLVCR1 FN1 FOXA1 FOXC1 FOXN3 FOXP1 FSIP2 GCNT7 GFI1 GLCCI1 GNAQ GOLGA4 GOLGB1 GOLM1 GREB1L H2BC5 HAT1 HDAC2 HDGFL3 HEBP2 HECTD1 HIP1R HIVEP1 HMG20A HMGCS2 HOPX HS6ST2 HS6ST3 HSPE1 HTATSF1 IBTK IGSF6 IMPACT IPO5 IREB2 ITPRID2 JKAMP KAT6B KAZN KCNJ13 KCTD20 KCTD3 KDELR3 KHDC4 KIDINS220 KLF5 KLHDC2 KMT2A KMT2C KMT2E KPNA3 KYAT3 LARP4 LGR4 LHFPL2 LIMCH1 LIX1 LPL LRP1B LRRC8B LRRN1 LTBP1 LXN LYPD6 LYPLA1 LYSMD3 MAB21L3 MAK MAP2K4 MAP4K3 MAPK10 MAST4 MBD5 MBTPS2 MEGF6 METTL21A MGP MID2 MLF1 MMP13 MPC2 MRFAP1L1 MSL1 MUC4 MUC5B MUC6 MYH10 NAALADL2 NAMPT NAP1L1 NBEA NBEAL1 NCOA2 NDFIP1 NEB NEMF NFAT5 NFKBIZ NGLY1 NIPAL3 NIPBL NMD3 NR4A2 NUP58 OGA OMG OPA3 OPHN1 ORC4 ORMDL1 OSTF1 OTUD4 OTUD6B PACS1 PAIP2 PARP2 PARVA PCDH19 PCDH20 PCLO PCM1 PCMTD1 PDCD10 PDE7B PDHA1 PDK3 PDS5B PERP PGRMC1 PHF21A PHIP PIBF1 PLA2G12A PLEKHA8 PNRC1 PORCN PPARA PPFIBP1 PPID PPIG PPP1R12A PPP1R12B PPP3CA PPT1 PPT2 PREPL PRKACB PRKD1 PRPF38B PRPF39 PRR16 PRSS48 PRUNE2 PTP4A1 PTPRG PURA RAB27B RAD50 RANBP2 RANBP6 RANBP9 RAP2C RBBP6 RBMS1 RC3H1 RESF1 RFX5 RFX7 RGS2 RIDA RIMS1 RLF RMP64 RNF13 RNF149 RNF38 ROCK1 RPAP2 RPF1 RPRD2 RSF1 RSRC2 RTTN S100P SAMD8 SAMTOR SAR1B SAT1 SCFD1 SCNN1A SCYL2 SELENON SENP6 SEPTIN7 SETBP1 SETD6 SGCD SHISA9 SLC26A5 SLC39A10 SLC39A8 SLC39A9 SLC6A16 SLC71A1 SLC7A2 SLITRK6 SMARCA5 SMARCAD1 SMC5 SMIM19 SNRPB2 SNX13 SOCS2 SOS1 SPATA13 SRM SRPX2 STEAP2 STEAP4 STK3 STRADB STXBP5 STXBP5L SYNE1 SYS1 SYT1 SYT15 TAB2 TANC2 TAOK1 TBC1D5 TCF12 TCIM TERF2IP TET2 TFRC TGFB2 THOC2 TIPARP TMED9 TMEM131L TMEM192 TMEM209 TMEM212 TMEM47 TMEM60 TMF1 TNFSF15 TNKS2 TOP1 TOP2B TP53INP1 TRANK1 TRIM24 TRMT112 TSC1 TSPAN13 TTC3 TUT7 TYW5 UACA UBE4B UGT2B15 UNC5C USF3 USP16 USP34 UTRN UTY VAMP3 VPS13B VPS26C VPS54 VTCN1 WBP4 WDR44 WWC1 XRN1 YAP1 ZBED5 ZC3H15 ZCRB1 ZDHHC21 ZFC3H1 ZNF280D ZNF37A ZNF462 ZNF471 ZNF480 ZNF644 ZNF649 ZNF654 ZNF737 ZNF772 ZNF827 ZXDA

Column: ncomms14270-s4.xlsx-FDR0_05_UP-Table_S6_Genes_upregulated_by_FDR_0_05_in_LAPC9_cells_over-expressing_miR-141_in_RNA-Seq_analysis
Caption: Supplementary Data 3Genes Downregulated (Tab 1) and upregulated (Tab 2) by FDR<0.05 in LAPC9 cells over-expressing miR-141 in RNA-Seq analysis
Genes (262): ACER2 ACLY ACTBL2 ADAMTSL1 ADORA1 ADRM1 ALDH9A1 ANGPTL2 ANKRD37 APPL1 APRT ARHGAP18 ARHGAP45 ARL6IP6 ARPC4 ASPH ATL3 ATP5F1D AXIN2 BLVRB BRMS1 C12orf75 C12orf76 C16orf46 C5orf15 CALCB CAPN15 CARD19 CCN5 CCNC CDC6 CDK14 CEBPA CEMIP CEMIP2 CHI3L1 CLN6 CNN2 COMMD10 CPOX CPPED1 CSGALNACT1 CST1 CTNNB1 CTSE CYBRD1 CYP51A1 CYTH3 DCPH1 DDAH1 DDX3Y DEFB132 DENND6A DGCR2 DHRS2 DLX3 DNAJC16 DTX3L DUOX1 DUOX2 DUSP12 ECE1 EDN2 EDNRB EEF1A2 EEIG2 EFCAB14 EHBP1L1 ELOF1 ELOVL7 EMC10 ENO1 ENTPD1 ERLIN1 ERLIN2 ETV1 F2RL1 FGD3 FKBP14 FNDC3A FSCN1 FSTL1 FZD5 GAL3ST4 GALC GAPDH GGT1 GJB2 GLYR1 GNA13 GNB5 GON7 GPER1 GPRC5B GPX7 H2AX HAS3 HCCS HINT3 HMOX2 HNRNPH1 HNRNPM HNRNPR HSPB1 ICMT IFIT1 IFIT3 IFRD2 IMPDH1 INTS2 IPO4 IQGAP2 ISCU ITGA6 JAG2 KIAA0040 KLHL2 KREMEN1 LIMD2 LIMK1 LMBR1 LONRF1 LOXL2 MAGEA12 MAP1S MAP2K3 MBD1 MCAM MCFD2 METTL26 MOB1B MPG MRPS34 MRS2 MT1E MT1X MT3 MTAP NACC1 NAPG NARF NCLN NCS1 NDUFA6 NECTIN2 NKD1 NPTN NSG1 NSMF NUDT8 NUTF2 OAS1 OAS3 OASL OLFML3 OSGIN1 PARM1 PBK PDIA4 PDIA5 PGC PHLDA1 PHLDA2 PI4K2B PIP4K2B PIP4P2 PJA1 PLAAT4 PLEKHJ1 PLOD1 PLPBP PLPP2 PMM1 PMM2 PPIB PPIF PPM1B PPP6R1 PRKAR1B PRMT2IP PRRC2B PRXL2B PSAT1 PSMD13 PTBP1 PTDSS1 PTGES PTPN14 RAB11FIP1 RBSN RDH11 RDX RFK RNF166 RNF215 RNH1 RP2 RRM2 RSAD2 RTCA S100A14 SAMD11 SCAMP3 SCML1 SDF2L1 SERPINH1 SHMT2 SIX5 SKP2 SLC16A1 SLC16A13 SLC18A3 SLC25A22 SLC25A44 SLC27A4 SLC30A6 SLC67A2 SLC6A19 SNRPC SP5 SP6 SPOPL SPRING1 SSH1 STAT3 STC1 STEAP3 STK40 SUMO2 SWI5 SYNM TAF11 TBC1D13 TBCC TCF7 THUMPD1 TKT TMEM161A TMEM181 TMEM201 TMEM231 TMEM248 TMEM97 TNFRSF21 TNS4 TPI1 TRIB2 TSSC4 TTYH3 TUBA1B TUBA4A TUBB3 TUBB4B UBE2O UQCC6 VTN VWA1 ZBTB4 ZBTB9 ZC3HAV1L ZNF367 ZNRF3
